Paper: PMC7597538
Source: Rummagene, which extracts columns of genes from supplementary tables. Genes are given as human symbols even where the study used another organism, and not in the table's order.

Column: mmc4.xls-Supplementary_Table_4-Unnamed_10
Caption: Supplementary Table 4
Genes (1314): A2M, A4GALT, AAAS, AADAC, ABCA3, ABCA4, ABCF2, ABCG2, ABHD12B, ABL1, ACBD3, ACOT11, ACOT7, ACSS1, ACSS2, ACTL9, ACTR3, ACYP1, ADAM19, ADAM33, ADAMTS14, ADAMTS15, ADAMTSL2, ADARB2, ADCY3, ADD3, ADGRD1, ADGRG2, ADGRL3, ADRA1A, AFAP1L1, AGBL2, AGMO, AGRN, AIDA, AKAP5, AKNA, AKT3, ALDH3A2, ALKBH5, AMBP, AMER1, AMMECR1, ANAPC4, ANGPTL1, ANKMY1, ANKRD11, ANKRD13C, ANKRD24, ANPEP, AOC3, AP1S2, APBB1, APC2, ARFGAP2, ARHGAP19, ARHGAP35, ARHGAP42, ARHGAP45, ARHGEF10L, ARHGEF11, ARHGEF12, ARHGEF18, ARHGEF33, ARL13A, ARL6, ARPP21, ARRDC5, ARSI, ASAP3, ASB10, ASB16, ASH2L, ASPHD2, ASTN1, ASXL1, ASXL3, ATCAY, ATP13A4, ATP2A3, ATP5F1D, ATP8B3, ATR, AUH, B3GALNT2, B3GNT2, B4GALNT4, BAHCC1, BAP1, BARHL1, BAZ1A, BAZ2A, BBS9, BCL11A, BCL2L11, BCOR, BCORL1, BECN1, BEST2, BHLHE22, BHLHE23, BICRAL, BIN2, BIRC5, BLOC1S2, BMP2K, BPIFB4, BPNT1, BPNT2, BPTF, BRD10, BRINP1, BRWD3, BSDC1, BTBD2, BTBD7, BTC, BTN1A1, C18orf63, C1R, C3, C5, CAB39L, CABIN1, CABP4, CACNA1B, CACNA1D, CACNA1E, CAD, CALCRL, CAMK2B, CAMKK1, CAND2, CAP2, CARD10, CARF, CARMIL2, CASC3, CASKIN2, CASTOR2, CBX4, CCAR1, CCDC122, CCDC191, CCDC61, CCDC71, CCDC85C, CCL1, CCN5, CCNC, CCNH, CCNJL, CCSAP, CCT3, CD109, CD34, CD55, CD7, CD8A, CD93, CD99L2, CDC14B, CDC25A, CDCA2, CDCP2, CDH23, CDK9, CDON, CDT1, CECR2, CELF3, CELSR1, CELSR2, CELSR3, CENPQ, CEP128, CEP68, CEP85, CETN1, CFAP58, CFAP74, CFAP91, CFAP92, CFH, CGN, CHADL, CHCHD2, CHMP4B, CHRM4, CHRNA10, CHST14, CHST4, CHSY1, CLCA2, CLDN9, CLK2, CLNK, CLRN1, CMC4, CMIP, CMTM6, CNGA3, CNGB1, CNNM1, CNNM2, CNPY3, COL13A1, COL18A1, COL26A1, COL6A1, COMMD1, COMMD10, COPRS, COPS4, COX16, CPA1, CPAMD8, CPN2, CRAT, CREBBP, CRTC1, CRYBA2, CRYBA4, CRYBG2, CSMD2, CSNK1G2, CSPG4, CSRNP2, CTNNA1, CUEDC1, CYB561, CYB561D2, CYP26B1, CYP4A22, CYTH1, DAB2IP, DAG1, DAGLB, DAZAP2, DBF4B, DBNDD1, DCDC1, DCTN4, DCXR, DDB1, DDHD1, DDX11, DDX51, DDX54, DEAF1, DEGS2, DEK, DENND4A, DFFA, DGCR6L, DGKD, DGKG, DHX37, DHX58, DIO3, DIPK1A, DISP3, DLG2, DLX4, DMRT2, DMRTA2, DNAH10, DNAH17, DNAJB13, DNAJC25, DNAJC27, DNAJC30, DND1, DNM1L, DOC2B, DOCK4, DOK5, DPYSL3, DQX1, DRC5, DRP2, DSCAM, DST, DTNB, DUOXA2, DVL1, DYNC1LI2, DYNLT5, E2F3, EAF1, ECHDC1, ECI1, EDN3, EEA1, EFCAB10, EGFR, EHD2, EHF, EIF2AK4, ELAVL4, ELMO1, ELOA, EMILIN3, ENDOD1, ENDOG, ENTPD2, ENTPD3, EP400, EPB41L3, EPC2, EPDR1, EPHA6, EPHB2, EPN3, ERC2, ERICH5, ERLIN1, ESPL1, ESPN, ESR2, EVC, EVI5, EVL, EVPL, EXOSC10, EYA3, F2, F2R, F2RL2, FAABTP, FABP3, FAIM, FAM107A, FAM107B, FAM110A, FAM124B, FAM131A, FAM135A, FAM163B, FAM193B, FAM221A, FAM222A, FASTK, FBN1, FBXL20, FBXL7, FBXL8, FBXO21, FBXO28, FBXO33, FBXW5, FCSK, FDXR, FER1L5, FEZF2, FGD3, FGF13, FGF16, FGF18, FGFBP3, FGGY, FIGNL1, FIGNL2, FJX1, FLNB, FLRT1, FLVCR1, FNBP1L, FNBP4, FOS, FOSL2, FOXC1, FOXC2, FOXE3, FOXI3, FOXJ1, FOXO4, FOXQ1, FOXRED2, FPGS, FREM2, FRMD4A, FRMD5, FRMD7, FRMPD3, FRRS1, FRY, FSCN1, FSTL3, FTCD, FURIN, FZD9, GAA, GAB2, GABRR2, GAL3ST2, GALE, GALNT16, GAN, GAREM2, GARNL3, GATAD2B, GBP7, GDAP1L1, GDNF, GDPD2, GET3, GFM1, GFRA3, GGA3, GGT5, GIGYF2, GJB6, GJC1, GJD3, GJD4, GLP2R, GLT1D1, GMEB1, GMEB2, GMIP, GNG7, GNPDA1, GNPNAT1, GOLGA3, GP1BA, GPAT2, GPATCH2L, GPC5, GPER1, GPHN, GPR155, GPR156, GPR161, GPR179, GPR180, GPR37L1, GPR6, GPR63, GPR83, GPRC5B, GRB10, GRID2IP, GRIN2A, GRIN2C, GRIN3A, GRM2, GRPEL2, GSDME, GSX1, GTPBP3, GUCA1A, GUCY1A2, GZF1, HADHA, HAO1, HAUS3, HCK, HDAC9, HDLBP, HEBP2, HECW2, HEY2, HIP1, HIPK1, HIRA, HK1, HLF, HMX2, HNF4A, HNRNPK, HNRNPUL2, HOMER2, HOOK2, HOOK3, HOXC5, HOXD3, HPCA, HPF1, HPS4, HPS5, HR, HSD11B2, HSPA4L, HSPG2, HTR2C, HTT, HYAL3, IAH1, IBSP, IER5, IFFO1, IGF2BP2, IGFALS, IGFBP2, IGFBP4, IGSF9B, IKZF3, IKZF4, IL13, IL17RE, IL1RAP, IL5RA, IL9, ING4, INO80C, INPP5J, INSRR, INSYN2A, INTS4, IPO13, IQCH, ISM1, ITCH, ITGA3, ITGA7, ITGAD, ITGB4, ITPRID2, ITPRIP, JAK3, JPH3, JPT1, KALRN, KANK3, KAT6B, KBTBD11, KBTBD13, KCNA3, KCNC2, KCNE4, KCNG1, KCNH1, KCNJ5, KCNK15, KCNK16, KCNQ4, KCNS1, KCTD16, KCTD21, KDM2A, KDM4A, KDM5B, KIF15, KIF19, KIF1B, KIF26A, KIF26B, KIF3B, KIFC3, KIRREL1, KIRREL3, KLF13, KLF5, KLHDC8A, KLHDC8B, KLHL21, KLHL27, KLHL30, KLHL40, KMT2A, KMT2D, KPNA1, KPTN, KRT20, L3MBTL1, LACC1, LAMA5, LAMB2, LBP, LCK, LCMT1, LDB3, LEKR1, LGR5, LHFPL3, LHFPL6, LIG3, LIM2, LIMK1, LIMS2, LINGO2, LLGL1, LMOD3, LMTK1, LOXL1, LOXL4, LPCAT1, LPIN2, LRAT, LRBA, LRCH3, LRG1, LRP8, LRRC10, LRRC15, LRRC32, LRRC7, LRRTM2, LRTM2, LSMEM2, LTBP2, LTK, LY75, LYPD6, LYPLA2, LZTS2, MACF1, MACROH2A2, MAML2, MAML3, MAN1A1, MAN1B1, MAP1B, MAP3K13, MAP3K2, MAP3K6, MAP4, MAP6, MAP7D1, MAPKAPK5, MAST2, MAST3, MATK, MATN2, MAZ, MBD5, MBNL2, MBP, MCF2L, MCM2, MDGA1, MDGA2, MDM2, MDM4, MECP2, MED12, MED13, MEGF11, MEGF9, MEOX1, MEP1B, MEX3D, MFHAS1, MFN1, MFSD1, MGA, MGAT3, MGAT4B, MGAT4C, MGAT5B, MIB1, MID1, MINAR1, MIPEP, MIS18BP1, MKI67, MKNK2, MLNR, MLXIPL, MMP17, MMS19, MNX1, MOB3C, MOCS1, MON1A, MRC2, MRPS24, MRPS6, MRTFB, MSX1, MTCL3, MTMR11, MUC4, MXI1, MXRA5, MXRA7, MYCL, MYH7B, MYO18A, MYO18B, MYOC, MYOZ3, MYPN, NAAA, NACA, NATD1, NAV2, NCAM1, NCAN, NCBP2, NCKAP5, NDE1, NDOR1, NDST1, NDUFAF3, NEBL, NES, NEURL1B, NF1, NFASC, NFE2L1, NFE2L2, NFKB2, NGF, NHEJ1, NIN, NINL, NKX3-1, NMNAT3, NMRAL1, NOC3L, NOD1, NOS1AP, NOTCH1, NOTCH2, NOTUM, NOX3, NPFFR1, NPHP4, NPTN, NPTX1, NR2E3, NR2F1, NRAS, NRBP2, NRN1, NSD2, NSUN5, NT5M, NTHL1, NTN3, NTRK2, NUDT8, NUP188, NUTF2, NXPH1, NXPH2, NXPH3, OBSCN, OCA2, OCSTAMP, ODC1, OGG1, OLFML2B, OSBP, OSBPL1A, OSBPL6, OSBPL7, OSMR, OSR2, OTOL1, OTOP2, OTUD5, OTUD6B, OVOL2, P2RX2, P2RX4, P3H2, P3H3, PACRGL, PANX3, PARP12, PARP14, PARP16, PARVB, PASK, PATL1, PAXBP1, PC, PCDH1, PCDH10, PCDH17, PCDH7, PCDHGA2, PCGF5, PCIF1, PCLO, PCOLCE, PCP4, PCYOX1L, PCYT1B, PDCD4, PDE1C, PDE4DIP, PDE6G, PDGFRA, PDYN, PELI2, PELO, PEX11G, PEX12, PEX2, PFKL, PGAP1, PGAP2, PGAP4, PGLS, PGLYRP2, PHF19, PHLPP1, PHOX2B, PIEZO2, PIK3R3, PIN1, PIP4K2B, PITPNM2, PITX3, PKD2L1, PLA2G6, PLBD2, PLCD4, PLCG1, PLCH1, PLCH2, PLCL2, PLD4, PLEKHA5, PLEKHA6, PLEKHG4, PLEKHG5, PLIN3, PLIN4, PLIN5, PLPP3, PLPPR3, PLRG1, PLSCR5, PLTP, PLXDC1, PLXNB1, PMFBP1, PML, POFUT4, POLG2, POLL, POLR1A, POMC, PPFIA4, PPM1J, PPM1M, PPP1R16B, PPP4R3A, PRDM11, PRDM14, PRDM16, PRKAG3, PRKAR2B, PROC, PRPF39, PRPF6, PRR22, PRRT3, PRSS35, PSD, PSD3, PSMD3, PSMD6, PSRC1, PTCHD4, PTCRA, PTGS1, PTGS2, PTPN13, PTPRF, PTPRS, PTX3, PUS3, PYCR1, QRICH2, R3HDM1, RAB11FIP1, RAB11FIP3, RAB22A, RAB24, RAB3GAP1, RAB42, RAB43, RAD51D, RAD54L2, RALA, RALGPS1, RALGPS2, RAP1GAP, RAP1GAP2, RAP2A, RAPGEF1, RAPGEF3, RAPGEF6, RARA, RASAL2, RASGRF1, RASSF7, RAVER2, RBBP7, RBBP8NL, RBFA, RBFOX1, RBM27, RBM38, RBM47, RCAN2, RCC1, RCHY1, RECK, RECQL, REEP4, REPS2, RETSAT, RFC5, RFLNA, RFLNB, RFX2, RGS12, RGS20, RGS9BP, RHOBTB1, RHOBTB3, RHPN2, RILP, RIMS2, RIPPLY2, RLF, RMDN1, RMDN2, RNF103, RNF128, RNF150, RNF208, RNF213, RNF217, RNFT1, RNPEP, ROR2, RORC, RPH3AL, RPP40, RPTOR, RRP9, RSBN1L, RTN1, RUSC1, RUSC2, RWDD1, RXYLT1, RYBP, RYR2, S1PR2, SACK1D, SAMD11, SAPCD2, SASH3, SAYSD1, SBK1, SBNO2, SC5D, SCAP, SCARF1, SCLY, SCNM1, SCNN1B, SCUBE3, SCYL1, SDHC, SEBOX, SEC16B, SEC24D, SELE, SELENOF, SELPLG, SEMA3G, SEMA4G, SEMA6D, SERINC4, SERINC5, SERTAD2, SESN2, SESN3, SETD5, SF3A3, SF3B5, SGF29, SGPP2, SH2D1B, SH2D3C, SH2D5, SH3D19, SH3PXD2B, SH3TC2, SHANK2, SHROOM2, SHROOM4, SIDT2, SIGLEC1, SIRT4, SKIC2, SKIDA1, SLAIN1, SLC12A3, SLC12A5, SLC12A8, SLC16A2, SLC17A6, SLC17A9, SLC20A1, SLC23A1, SLC24A3, SLC25A30, SLC25A42, SLC26A11, SLC26A7, SLC27A1, SLC29A4, SLC2A13, SLC37A3, SLC38A1, SLC38A12, SLC38A6, SLC39A13, SLC39A14, SLC40A1, SLC41A3, SLC45A2, SLC47A1, SLC4A4, SLC5A10, SLC5A5, SLC5A7, SLC66A1, SLC6A20, SLC6A4, SLIT3, SLMAP, SMARCB1, SMC4, SMCR8, SMPD1, SMTN, SMTNL2, SMYD3, SNPH, SORBS1, SORCS1, SORCS2, SORL1, SOST, SOWAHA, SOX12, SOX13, SOX17, SOX30, SOX4, SP2, SPATA13, SPATA18, SPATS2, SPDEF, SPEG, SPEN, SPIRE2, SPR, SPRN, SPRY2, SPTB, SPTSSB, SREBF1, SREBF2, SREK1, SRPK2, SRRM4, SSC4D, ST3GAL3, ST6GAL1, ST6GALNAC1, ST8SIA5, STAB1, STARD13, STARD3, STAT3, STK11, STK25, STMN1, STMN3, STRBP, STS, STX11, STX1A, STYX, SUMF1, SUSD1, SVEP1, SYDE1, SYDE2, SYK, SYNC, SYNE2, SYNGR3, SYNPO, SYTL3, SYVN1, TAC3, TACC1, TACC2, TAF1B, TAF4B, TAFA2, TAOK1, TAS1R3, TBC1D1, TBC1D16, TBC1D20, TBC1D24, TBC1D8, TBCD, TBK1, TBKBP1, TBL1X, TBX10, TBX18, TCHP, TDRD6, TECPR1, TEKT4, TENM1, TENT5B, TET3, TFAP2E, TFB1M, TFG, TGFB3, TGFBI, TGFBR2, THAP1, THNSL2, THOP1, THSD7B, TIA1, TIE1, TIMM44, TIMM8A, TLCD2, TLL2, TLN2, TMC3, TMC7, TMCC1, TMED3, TMEM101, TMEM117, TMEM119, TMEM127, TMEM132A, TMEM132C, TMEM132D, TMEM132E, TMEM135, TMEM150A, TMEM156, TMEM181, TMEM185A, TMEM198, TMEM229B, TMEM245, TMEM259, TMEM260, TMEM45A, TMEM45B, TMEM51, TMEM52, TMEM8B, TMLHE, TMOD2, TNFRSF1B, TNRC18, TNS1, TNS4, TOM1L1, TOMM6, TOP2A, TOR1A, TOR4A, TP53TG5, TPBGL, TPH2, TPM2, TPM3, TPTE2, TRAF3, TRAP1, TRIM13, TRIM24, TRIM59, TRIM67, TRIM7, TRMT10B, TRMT44, TRMT5, TRPC4, TRPC5, TRPM2, TRPV4, TSC1, TSHB, TSHZ2, TSPAN5, TSPAN7, TTC16, TTC21B, TTC24, TTI1, TTLL11, TTYH3, TUBA1A, TUBA1C, TUBG1, TUBGCP6, TUSC1, TUSC2, TWF2, TXN2, TXNDC11, TYRO3, TYSND1, TYW2, U2AF1, U2SURP, UBA7, UBAP2L, UBE2K, UBE4A, UBE4B, UBOX5, UBTD1, UNC13B, UNKL, UPK3B, UPP2, UPRT, URB2, USH1G, USH2A, USP19, USP20, USP21, USP34, USP43, USP54, UTP20, UTRN, UTS2R, VCL, VDR, VEPH1, VGLL2, VGLL3, VPS53, VTN, VWA5B1, WBP1, WBP1L, WDR6, WDR81, WDTC1, WHRN, WNT2, WNT2B, WNT8A, WSCD2, WWC2, WWP2, XIRP1, XKR4, XKR5, XPO4, XRCC5, YAF2, YBEY, YBX1, YDJC, YEATS2, YTHDF3, ZBTB18, ZBTB21, ZBTB37, ZBTB40, ZBTB7A, ZC3H12D, ZC3H3, ZC3H7A, ZCCHC4, ZCRB1, ZDHHC4, ZDHHC5, ZFHX3, ZFP2, ZFP91, ZIC1, ZIC5, ZMYND12, ZMYND8, ZNF143, ZNF212, ZNF280D, ZNF326, ZNF395, ZNF451, ZNF469, ZNF516, ZNF608, ZNF628, ZNF638, ZP2, ZRANB1, ZSWIM5
